Paper: PMC6670021
Gene lists read by software from the paper's tables and supplementary files (Rummagene). Names were converted to human gene symbols, whatever the organism studied; row order is not kept.

Column: MOL2-13-1744-s005.docx-1-Gene
Caption: I knockdown, antisense oligonucleotide sequences of snRNP70, hnRNP I, or a scrambled control (Table **S1**)  Table S1. Information about the Small interfering RNA used in the study. Table S2. Information about the primers used in reverse transcription polymerase chain reaction. Table S3. Ten known target proteins of amiloride collected from BindingDB. Table S4. Alternative splicing‐related proteins  Click here for additional data file
Genes (13): KDM5A, API5, ATM, DIABLO, HIPK3, KDM4A, SRSF3, KDM5C, NFKB1, AIFM1, KDM7A, SRSF1, AATF
